Source: Rummagene, which extracts columns of genes from supplementary tables. Genes are given as human symbols even where the study used another organism, and not in the table's order.

Genes (5): IL2, HPRT1, IL5, IL13, IL4
Column: 12979_2025_524_MOESM1_ESM.docx-1-Target

Paper: PMC12235767
